Paper: PMC9133692
Gene lists read by software from the paper's tables and supplementary files (Rummagene). Names were converted to human gene symbols, whatever the organism studied; row order is not kept.

Column: Table10.XLSX-Alternative_3_splicing_site-geneSymbol
Caption: Click here for additional data file
Genes (299): COX20 SWI5 HLA-DPA1 QKI ZC3HC1 PCM1 LYPLA1 ECHDC2 TK1 CALD1 VPS37A ENTPD6 PMF1 TIMM9 PCTP ZNF69 HIGD1A ZFAND2A INPP5E RPL22L1 SH3BP5 ARL16 RBBP4 MRPL55 CAST FKBP8 CABYR MAN2C1 FUOM MED24 IGFLR1 PEX11G FAM89B RALGPS1 URI1 IDNK MARK3 CAMK2B ETNK2 HSD11B1L SYNE2 TMX2 RHOT2 NAT9 TP53I13 BRPF1 BUD31 ADAMTS10 CDV3 SNRPB PTMS SLC35H1 CMTM1 ARHGAP9 ASIC3 DGKZ CCNL2 STOML1 KLHL21 PCBP2 MINDY1 PNPLA6 RAB5IF RANBP1 GCAT ZSWIM8 DYRK4 TBC1D7 PTOV1 ARHGEF10 ENTREP3 SLC52A2 STAT3 TACC1 TMUB2 PIGH CD40 IDH3G CRELD1 MAP2K7 AFTPH IRF3 NDUFC1 HAX1 GPR137 BEX3 SLC26A6 MDH1B YY1AP1 PSIP1 PUF60 MAP4 MOSPD3 LARP7 SRP19 WDR91 MOK LRRC34 WRNIP1 MICAL2 DAXX ENOSF1 BABAM1 GRAMD1A HAGHL SCARF1 ZBTB17 DEPDC5 SLC25A27 LILRB4 C1orf162 SNRPD1 LRTOMT TMEM234 ZNF302 NDUFA2 SNCG MT1G MTSS1 MBD1 PCBP4 MED8 IMMT EIF1AD TMEM120A COX15 UBXN1 LRRC28 MTA1 LST1 NMB PKMYT1 PSMF1 ZNF875 DCTN3 ZDHHC12 APBB3 C12orf43 WDTC1 TMEM91 ZC3H13 TPM1 ARL6IP4 ATXN2L SLC25A39 ZWINT C21orf58 ELAPOR1 ANGEL1 TNFAIP8L2-SCNM1 CD163 OGG1 ALG13 SMURF1 SMARCA1 DDX31 BABAM2 RASAL1 SHROOM1 CREM CDC27 SLC49A3 BEND5 SLC25A44 SLC25A46 GGA3 SF1 UBR5 ADSS1 DCAF11 MAP7D1 AP2A2 RNF167 KRCC1 SLC25A29 HNRNPA3 USP48 UCK1 NFYC LMBR1L GCDH PJA1 TM2D2 ZDHHC3 RPL9 DNAJC4 PDCD2L TMEM205 MLST8 TMEM107 RBFOX2 RANGRF ANAPC15 SMG7 THRA MAPKAPK5 PGAM5 ATP5MC2 AP2S1 TCTN1 TP53INP2 HSD17B7 BRD9 CCDC107 INTS9 SLC9A5 SREK1 SUPT7L ALAS1 TRMT2A POLD2 TOP6BL PDE6B CELF1 NPL C21orf91 BRD1 CNIH4 ISG20 FKBP2 GALNT11 NEURL2 SH2B1 OAZ2 CHCHD7 MECR APLP1 TJAP1 ILK PPP6R3 DERPC RIOK1 DPH7 TMCO6 TCP11 HNRNPR MEAF6 PCNP CATSPER2 BAX SRRT PGF TIMM8A PYCR3 KLC2 GZF1 DMPK MUTYH TENT2 MAD1L1 RBM39 CNBP MMS19 TMEM53 PRXL2B ABHD14B PIERCE1 ZNF433 CDKN1C DDX3Y PRMT7 DNAJC21 TMEM44 HNRNPK TYROBP CDK10 FOXP4 PRR4 KDM5C NUP88 AMOTL2 EEF1B2 ARRB2 ULK3 SEC22C EIF2B4 SEC16A PRKCB STYXL1 UNC50 MSTO1 HCFC1R1 ELP4 EDF1 NSUN5 LRCH4 PIAS2 TRMT11 NPLOC4 DPH5 PAPOLA ZNF544 IGSF11 IDH3B TAF1C ARHGEF33 ABCD4 SCYL1 MT1E

Column: Table10.XLSX-Alternative_5_splicing_site-geneSymbol
Caption: Click here for additional data file
Genes (292): ARHGAP9 CEP170 PIDD1 GMNN DNAJB12 ANAPC11 NEIL2 SH2B1 LRRC23 SMIM19 KANK1 RPS10 OARD1 CLEC10A ZNF664 FDPS TSPAN17 SIRT3 NAPRT USP5 PSTPIP1 SLC52A2 BZW1 EOLA1 ASB9 KIZ ATP5MC1 UNC45A ADAMTS13 BTF3 RARS2 IL32 TRADD NME4 APTX GLT8D1 AP2S1 NPRL3 PARP2 BUD31 BCAR1 UPF3A ARPC4 MGAT1 RPL17 ADISSP ZNF577 LYPLA1 PQBP1 ATG13 WIPI2 TRIM45 DVL1 YBEY TLE6 NPHP1 AMZ2 PLAAT5 PIGP NFKBIL1 RPS15A COMMD4 RPL8 LMBR1L LYSMD4 EIF6 TPM1 MTRF1L HMOX2 PABPC4 ARHGEF7 ODF2 ATP2C1 JMJD4 SEPTIN10 PHOSPHO2 PARP6 HNRNPH3 ZNF266 PSMF1 ARSA NKIRAS2 UIMC1 SAP25 DHX16 KAZN PSME3IP1 GLOD4 NKAPD1 RHNO1 PCBP3 SKA2 SIGMAR1 SPPL2B RCHY1 NDST2 NACA GSTT2B FCF1 CDK11B BABAM1 TRNT1 HES4 CNTROB LTV1 PSMD4 BZW2 TMEM70 NTMT1 RPL13A RPP25L PRAME BAZ2B PHF7 GPS1 ADARB1 UBE2H CTSL ZCCHC9 SERPINB6 KCTD18 SMPD1 ZCCHC17 NDOR1 ANAPC4 OXLD1 PPIH YJU2B PRKAR1A TANGO2 NUDT1 MYD88 MRPL52 SUN1 AIF1 TSLIG1 UBL7 ANXA4 GMPPA SCNM1 IFT52 SKIC8 TMEM205 YIF1B SMARCA2 ATP5PF RNPEP CDKN2AIP PEX5 TAX1BP1 POLR2H FKRP VDAC2 TRIM69 INKA1 ZCCHC7 MLX TOMM5 USP47 EXOSC1 PFDN6 CARS1 DDX46 MADD DBI MAP4K4 HPS1 PEX6 PRDX1 PCID2 NCOR2 HCFC1R1 UQCR10 EIF3K ABCD4 SREK1 COP1 CHCHD7 SSBP1 NPL NAT9 RPL6 NAA38 SIRPA RABL2B TRAPPC5 GSTK1 MFAP4 DCAF6 FAM219A MORC2 TM2D2 SDR39U1 ZDHHC3 WDR4 COMMD8 RNF214 COX14 CPZ METTL6 TAF6 USP9X PPP4C SRSF5 TNFAIP2 SNRPB2 PPCS MRPL55 CAP1 ZNF234 ATXN2L RPS9 STRADA COMMD6 RALGAPA1 PICK1 RBMS1 CPVL DHPS HNRNPC CDO1 AMDHD2 PRSS36 ATG4B DMAC1 NME6 ZC3H11A TBL2 N4BP2L2 TMEM9 RPS19 MRPS5 TMEM230 SMARCB1 PGAP2 CCDC90B SMARCC2 PML VTI1A CCNL2 NDUFB8 TMEM167B TRAPPC14 GCFC2 HMGB2 NECAB3 RO60 ZNF32 TENT2 METTL23 EHMT2 IGSF11 CRAT AURKAIP1 LRRFIP2 BSG MPRIP TRDMT1 SPECC1 KLK11 UBA52 RABL2A SMIM12 ARL5A SIKE1 DGLUCY TRA2A NCAM2 NOP2 PCM1 TK2 ADD1 CDV3 CHMP7 NEK9 C12orf57 SUPT7L THTPA SNCA PRELID3A DPH7 XRCC4 RRM1 PUS1 OS9 PRKCSH EIF1AD PACRGL FAM47E ARL6IP4 THAP8 MSH5

Column: Table10.XLSX-Mutually_exclusive_exons-geneSymbol
Caption: Click here for additional data file
Genes (418): CBFB ZNF415 SEPTIN10 DAP3 COX6C COX5A TSKS IFT57 PRKRA ANAPC11 SERGEF DCAF1 RPAIN DCAF16 KHDRBS3 FAM228B KIF23 STAC3 INIP NUDT1 STARD3NL LMNA SNX6 SYCE1 ZCWPW1 MCRIP2 FAHD2B HMGN2 MAP4K4 METTL6 CIMAP3 MAMSTR ZNF707 PROCA1 SUN1 TMUB2 TLE4 MLH1 EEF1D BZW1 SNRPE RPN2 SYTL4 WDR12 LEPROTL1 TADA2A PIGF TEX264 MTCH2 SLC25A39 KLK10 POLQ RAB3IP CCZ1B HAUS2 NDUFV3 BBS5 ODF2 FUNDC2 IZUMO4 CRPPA MRPL55 PGAP2 KNTC1 MRPL2 MYOM2 HIRIP3 NAP1L4 HAX1 ANXA4 AMDHD2 MEMO1 ARHGAP27 IRF3 MYD88 BCAS3 CNIH4 ZNF138 ARF5 SFT2D2 BEND7 TMEM91 RAD51C CCDC25 SPATA22 ANKRD39 SLC38A6 LRTOMT MFF ELMOD3 CHD1L FBXW2 CADM1 ITGA2B PHOSPHO2 ISYNA1 CABIN1 NMNAT3 ENKD1 VCF1 PIGP LIN7B METTL13 PKM MACROH2A1 TPM1 PMF1 REEP6 ST3GAL4 ZNG1F TRUB1 NUCB2 TMEM108 OFD1 ACTN4 PPHLN1 FANCD2 KANSL1L GSDMB IP6K1 WDR20 STPG1 SMUG1 PCSK4 MAPK8 HSF2BP RECK RPS9 CSTPP1 EML2 BFAR NAGK PPP1R12A TSLIG3C RHBDD2 ATG4D SRP19 CIB1 TMEM8B S100A13 CEP78 AP2S1 BBIP1 CREM MRPL52 RNF14 SFXN5 N4BP2L2 TBC1D25 BRD10 PRPF6 SSBP3 NUTF2 BRSK2 DLG1 MAEA TMX2 COA1 PSME3IP1 TRAPPC12 TSNAXIP1 LYPLA1 MAPKAPK5 CDC5L CFAP298-TCP10L FANCL PFDN5 MAPDA ATP5MF NEIL2 DEMA1 PHF21A FLAD1 STMN1 ZNF541 PAXX LSM14B HFM1 FMO5 CDRT4 SYNJ2BP-COX16 NFATC3 ZNF480 BIN1 UBE2F POLR2D DCAF6 CFAP70 UBXN2B ESPN CEP192 LGALS9 VMP1 MTERF4 KANSL3 KIAA1217 DPCD HSD11B1L MYDGF MRO GRK4 TATDN1 MDH1B COPE ACTN1 ERI3 TMEM141 FAM193B UPF3A MED15 DGUOK HDHD5 TPD52L2 MRPL43 WNK2 DIABLO PLAAT3 UBE2K PIAS2 SMG7 ZDHHC4 LYRM1 RPF2 DMKN GMFG HSD17B3 TSLIG1 C22orf23 PTP4A2 IGSF11 SNTG2 ZFYVE1 HK1 KLC1 RPL22 RELCH EIF4G3 APEH ABCD4 TIA1 KLK11 CHCHD6 TSPAN4 DNAJA4 SNRPN COA8 NMRAL1 C2orf92 MMP24-AS1-EDEM2 AUP1 EXOC7 C1orf162 GPATCH2L CATSPERT ANKMY1 CDKL3 BSG CACUL1 RNF10 ANKS3 C9orf85 MINDY1 SLC52A2 HDAC11 FAM76A TCTN1 SLC9C2 WDR53 CYBC1 DTNB HLA-DMA CENPS-CORT BICDL1 RACK1 AARSD1 IDI1 CD46 POMP RPS25 PPIL3 ARHGAP9 SNF8 AP3S1 MYEF2 ING4 FAM47E APOBEC3D METAP1 MRRF APOC1 ABI1 FAM153A YY1AP1 MAPK14 EPB41L2 LRRC41 HMOX2 CEP20 C5orf63 TIMM9 RANGAP1 CALML4 GMPPB CFAP119 FOXP1 COMMD4 SPMIP5 AMHR2 HSD17B6 PTK2 DXO CENATAC IQCK IFI27L1 PMS1 CMC2 CD53 CFAP20DC NTPCR MAPK10 CHN1 CENPH POLL DDX59 CCDC117 PCYT2 USP14 IMMP1L GSTP1 PPP1R12C NUBP1 PSMA4 ZNF559 LST1 UBE2V2 LRRFIP2 RPS12 ATP5PB CD55 CTDP1 MROH7 ZCCHC17 UCK2 UBAC2 DSN1 ATP11C CSNK2A1 APBB3 NDUFA7 FBRSL1 SAP130 DNM2 BCL2L13 ATP6V0E1 SLC66A2 RPL36 LEMD1 RBM6 SLC2A8 DYNLT2B PCBP3 LETMD1 ACSL1 ASCC2 RALY IST1 NT5C3A NAP1L1 MORF4L2 JHY GSN GIPC1 NGLY1 MGMT TARBP2 ACP1 ELOC EIF2D AP1AR ANAPC10 CCDC9 MYCBPAP C1orf141 ST7L MICAL2 MARK3 WIPI2 NCOR2 ANAPC16 UBXN11 COPZ2 ZNF410 MTMR14 TMEM225B METTL23 TPM2 TOMM20L CLTA RNF138 HDAC10 CHFR BOLA2-SMG1P6 CCDC90B TCF3 RPL13 EPB41L3 TMEM126B ZNF83 DAXX RFFL DNAAF1 FBRS BABAM2 FAM184A FAM81B ANGPTL1 ATP5MJ BAX

Column: Table10.XLSX-Retained_intron-geneSymbol
Caption: Click here for additional data file
Genes (96): TPM1 TSTD1 NECAB3 PTGES2 BCS1L DPH7 BORCS7 DNAJC4 AZIN2 AMDHD2 OTUD5 DBF4B TDRD10 RANGRF TMEM205 SETD4 MBD1 SLC46A3 CLN3 C18orf21 ZNF577 NSUN5 DNAJB12 POMGNT1 RNF167 STX4 MED8 CCNL2 RABL2A GSTK1 RPS6KL1 DDIT3 LRP10 CPT1B SRSF10 GAPDH CDK5RAP3 RARS2 PML RBM19 NPFF ACADVL ATP5F1D PYCR1 GAA ELOB SLC35H1 SMARCC2 LAT ZBTB44 KIAA1217 PCYT1B AMZ2 MLST8 PABIR3 TRA2A IDH3G IDH3B NR2C2AP SH3GLB2 ARHGDIA PCID2 THYN1 PPAN RHOT2 REC8 CTNS VAMP1 SETD6 MCRIP1 TSPAN17 MRPS21 SLC41A3 POLR3H STYX USP39 SEC14L1 PRAME SAP25 MOSPD3 MRPL52 TMUB2 TRIM13 HNRNPM TMEM175 NXF1 XBP1 PSMD13 ELP5 INTS15 PIP4K2C HMGN3 CCDC88A PAPOLA TSSC4 PFDN6

Column: Table10.XLSX-Skipped_exon-geneSymbol
Caption: Click here for additional data file
Genes (2134): GLUD1 PLTP CYB5R4 ARMH3 ATP5PD WDR20 HRAS PRPF31 SPACA9 CRAT AMHR2 KIN ZFYVE9 THAP8 NOC4L ABI1 SLC25A26 CCND3 DDAH2 FDX1 SMARCA2 NUDT7 ZNF687 ETHE1 AIMP2 MAOA FBXO25 MCRIP2 IFT172 LMO7 NT5DC4 PPP3CC EPB41L1 MRO PDLIM4 WDR27 PCCA SLK APLP1 SERPINB6 KCNQ1 BRME1 LIX1L RAB8B TMEM176A RGN AGBL5 VAPA TRIM54 PTK2 ZFAND3 PLPP1 GRSF1 CBY1 KIFC1 TRIT1 OGG1 TRIM69 NLRP11 NKAIN4 CCDC91 TRMT61B WAC CRYZL2P-SEC16B NOL4L NMNAT3 NUP155 MYCBPAP RABGAP1L CARM1 ZNF226 CTBS SLC25A37 PLEKHA7 DTNBP1 RPUSD1 SNRPG SNTG2 CYB5A ZRANB2 SLC44A2 CEP20 EIF3L ATG16L1 TRPM2 SOD1 CNPY3 EPN1 RLIG1 SCFD1 STMP1 UBXN1 RCN2 FAH PLA2G1B CLK3 NADK2 RALY SCMH1 PCED1A EHMT1 ZFAND6 SUSD1 ARHGEF33 SPG21 ZNG1B ZNG1E FCER1G DNAJC18 DOK2 DRAM2 PBX1 TTI2 ALKBH6 FDPS UPF3A LMAN2L BPNT1 GCFC2 POP5 HIRIP3 RFXANK CDC42BPG CCNY PDHA1 MTX1 MED25 CCDC90B FREM1 ZFYVE21 ATOX1 NAGS TRMO TMEM45A RGS22 DAXX DDX55 YIPF2 SAP25 CYP51A1 IFT46 DPEP2 IST1 ZNF821 CCDC88B NECAB2 CHODL CCDC50 TRAPPC3 EPS15L1 METTL6 CHFR PI4KA CYTH1 MICAL1 FBXL20 XRRA1 IGFLR1 IL32 NUP85 MTA3 TMEM176B MRPL9 SPTAN1 DTNA SPINT2 NAT9 MEF2D NPRL3 ILRUN RNF115 ATP23 KLHL25 DYNC2LI1 KLHL12 RWDD2A VPS51 KCTD17 KLHL20 KANSL3 AP4M1 CCDC24 KYNU C9orf50 PHF8 CMAS MORN5 RSPH1 FLT3LG COMMD3 EVL CYRIB RERG ZNF197 ERCC2 TOR1AIP1 REEP4 ZNG1A DDX59 GOT1 MEI1 DUSP18 LIN52 PSMA4 PTGES2 INO80E HFM1 SAR1A PYCR1 FLCN FAM193A SERPINH1 TMEM52 HTRA2 ADD3 CD55 RNF167 SNRPD3 KLHDC4 PFDN5 MAPK10 HEXIM2 SARAF TTC12 PPP1R2 ZKSCAN4 BIRC3 GSN SPATC1L SRSF11 RHBDD2 TEX30 TCIRG1 UBQLN1 RECK CIMIP2A MYEF2 RBCK1 C12orf57 IFT52 SPAG4 BACC1 GPBP1 WIPI2 UBTF RAB3IL1 IAH1 MFSD1 SAMD12 MPST COASY GLUL HPS1 TTYH1 HEATR5B AHCTF1 MTRF1L TP53I13 RAB18 ZCCHC14 WASHC2C DMAC2L SCNN1D NAA38 MAMSTR NUP214 CABYR LRTOMT TBC1D23 UBE2I MPRIP PAAF1 STK36 UPF3B MIA2 DHDDS TNS2 BAG6 GLOD4 N4BP2L2 ACSL1 ANKLE2 ARSA ZNF433 INTS10 AKT2 TPPP3 PDCD4 RAC1 BCAP29 DDX31 CSNK2A1 ELOVL5 IFT88 WDR62 PPP1R13B HSF2BP WASHC2A MAP2K7 CDC123 MLEC INIP MCFD2 LIN7B METTL25B SFSWAP PML LRRC56 MTA1 RAD51C CDC42BPA BBOF1 FBRSL1 MLX NR4A1 PTS PITPNC1 RCOR3 CDKL3 PAXX HRC UBE3A UTRN PRAME NENF KTN1 DEPDC4 KIAA0753 RBM42 TMEM214 ERAP1 CSDE1 KLC1 CKLF-CMTM1 QARS1 TNFRSF25 NCAPG2 MTDH EIF3H DPP3 TAF11 C1orf167 PRDX5 UBE2J1 SLC25A39 ARMC9 EPB41L3 SNX7 RABEPK PRKRA CERS5 FERMT2 LAMP1 UAP1 STK33 LTAP1 THNSL2 SLC35B3 ZNF706 ARPC4 ASB1 ATP5F1A SHOC1 DNAJA4 RRM1 SPAG6 MORF4L1 FAM241B KIF23 LTA4H TIMM17B ZMAT5 MAP1LC3A MATK SLC27A3 DTWD1 TMEM120A NPM1 MAP3K4 NDUFAF6 CCT6B SLC46A1 RBM6 ADGRD1 BUB1B-PAK6 B4GALT1 CEP112 PRR7 POLI TAF13 C6orf52 TYK2 LIMS1 NTAN1 SLC67A1 HTATIP2 SETX SPIDR CATSPERQ CCDC74A MRTFA C16orf95 WDR18 AK8 RNF157 ZCWPW1 PDCD6 STAMBP CYP17A1 ST7L LONRF1 TATDN3 RBM48 SIRT7 SMARCD1 CFAP20DC IFNGR2 WDR77 KCNC4 RNF212 NFYC OSBPL9 TSC22D2 CENPS-CORT PFKM MARK3 GNL1 EIPR1 C21orf58 CARMIL2 ATG13 HACL2 PSMD4 ISYNA1 ATP2A1 OS9 DPP7 SPP1 REXO5 PGAP6 CLSTN1 CDK11B KIF27 FAAP20 STPG1 TMEM234 TRAPPC2L ATP5PF RASSF1 UBE2G2 KEL NAB2 TRIP10 TMED5 ERAL1 CIBAR1 DAP3 FBXW9 LRRC28 DMTF1 NUDT17 BCL2L13 SOD2 ITGB3BP IVD TRIM39 DYNC1LI2 EEF2K DPM1 PMS1 BCAR1 IFT27 TSLIG3C ZCCHC10 NCOA6 GYPC ARMC10 HNRNPK SAP30L TEX264 NLE1 COL7A1 SPIN1 RUBCNL PPIP5K2 NF2 SLC25A44 DUSP11 BRD1 NUDT1 EVA1B IFTAP CRBN PFDN6 LEMD1 COQ6 APH1B MRM3 RRAGB ALKBH3 TIMM9 ATXN2L YWHAB PRPSAP2 NKD2 METTL5 PDS5B IFIT1 GANC SERPINA5 PSME3IP1 ACSF2 ALG13 CHMP3 AHDC1 SUGT1 VPS26C TMEM230 GNAS ATP2B4 PTPRA DSTN CMIP SLC9D1 CMC2 PRPF40B DCAF6 ZNF83 KRABD1 PRKAR1A CXXC5 LRP8 DZIP1L C1orf54 STPG3 DNAL1 NTAQ1 MRPS18C ING4 SMOX SFXN5 SLC27A1 THEMIS2 PRELID3B LLGL2 TRMT2A ANXA6 UBE2F FHL1 MTMR14 POLR2J HSD17B8 TAF6 LAMA2 RNF7 ANAPC11 ATXN7L2 NUP50 CCDC138 WNK2 CCNL1 ITIH3 TSFM SLC25A1 CMC1 UBL7 ANXA4 MYO19 COBL RAN PPOX CRELD2 GALT PPM1M TTC23L RABGEF1 TOM1 RYR1 PALM TCTN1 TMEM25 MCAT AP3S1 HPS5 SLC39A9 SF1 PTEN RAB28 GGH PLEKHA5 SLC30A5 RAD1 TRIM37 GTF3C5 AGPAT5 NBR1 STX18 LYPD6B BNIP1 WDR26 TRIM55 UROS SIRAL2 DAZAP1 ELP2 AGA FGGY POLR2H CCNL2 ENPP2 DNAJC21 R3HDM2 YAF2 WDR54 HDAC3 ABHD12 UTP11 MORF4L2 UQCRH CAPN7 THOC5 CTNNBIP1 LAMA5 RBPMS CUTC LEPROT TARBP1 PLPP4 TCF20 CLCN2 GALE GMPPB ZDHHC3 MPP1 ZNF451 COPS8 MTERF4 SRPX NEURL4 ZNF684 NUP42 TSPAN4 MYL6 TIAL1 CARD19 CLEC3B LNPK TEPSIN MAPDA PIGV NUDT2 TOR2A DZIP1 YPEL5 BICDL1 CAPZB STOML1 FPGS GKAP1 SNX6 SPATS2L MIB2 IQCK MORN3 ARMH1 FAM24B ZMYND10 SDHAF2 NEO1 GADD45G HCFC1R1 STARD3NL TUBD1 PXK AP2A1 PEX5L ANAPC16 NTPCR YY1AP1 SPRYD7 ERI3 HSD11B1L SF3B6 NUMB RABAC1 RBX1 TENT2 PIGB CIMAP3 CUL1 MTF2 SNX25 DCTN2 CDH24 SPRING1 DCAF16 TOM1L2 NDFIP2 CENPS ITPA TM2D3 POLB KHK PPP6R3 PITHD1 UBAP1 GSTZ1 CDC7 DERL3 AMN1 SNX5 ELMOD3 TCFL5 CLK4 TRIM66 ZNF559 CCNC OXR1 PAQR6 CTU2 ZCCHC9 MAPK11 ITPRID2 CDK2 ACYP2 SIN3B PRPF6 CC2D2A COQ9 ERGIC3 ERLEC1 VCF1 SDR39U1 PPP2R2A SAR1B TSLIG1 AP1G2 SDAD1 DPP6 HERPUD2 SHF STAC3 OSCP1 NUBP1 FAHD2A YJEFN3 RHOT1 SELENOF AKIP1 KATNA1 DEMA1 STRADA CCDC57 RPS6KL1 SH2B1 TMBIM4 SETDB2 CASTOR1 SURF4 RECQL5 RNF10 ZNF577 ZNF384 PCYT2 BCL2L12 CDC16 EVA1C EI24 ADAM23 PXMP2 C9orf85 CNOT10 REEP1 PKD1 DALRD3 PPM1J KIF13A NT5C3B SEC16A PNPLA6 MLST8 ZNF346 NMRAL1 CTC1 THOC7 DSN1 EIF2D VRK2 ST6GALNAC2 ANO10 DGUOK IFI27L1 TMEM191B DTX2 ZC3H14 SLC30A3 AKR1E2 IMPDH1 NRXN2 BABAM2 SYNE2 DPH3 FLNB NEIL2 POPDC2 AP1M1 NAALAD2 KARS1 ZNF717 POMT1 ENDOV AHCYL2 NBAS ZSCAN9 IL15RA L3MBTL1 CNIH2 ANKMY1 PTP4A2 RPRD1A DYM ATPSCKMT REXO2 BLCAP LSS CSPP1 PLEKHM2 QDPR CTNNAL1 CAMTA1 RTN4 SNRPA1 KANSL1 ASNS BSG HIGD1B ARL2 SUSD3 FES ATP6V0A1 WHR1 WDR53 CCDC136 FAHD1 MPG MOV10L1 TM4SF1 FAM228B COL16A1 TEP1 MEAF6 RAP1GDS1 MTIF3 ATG4B CTPS1 DENND5A EIF4G3 SRSF7 RCHY1 TAMM41 TFAM SBF1 TLK2 POP4 NADK CFAP119 KIF9 LRRC27 DCTN3 AP1B1 MYOM1 ETNK2 MZT2B APH1A TPRA1 USP28 ILK RANBP9 UNC50 INO80C CTDP1 SCRIB DPH7 ACADVL CYB5R2 PPP1R12C MRPL47 PIP5K1C APOA1 GTF2I MROH7 ZC3H18 ISCU YKT6 TMEM218 EXOC7 YDJC CPNE1 TM7SF3 MLF1 PUF60 OAZ3 CRTC1 ADAMTS13 CD163L1 ACADM GXYLT2 POLK CHURC1 NAPSA CEP43 DYNC2I1 CREB3L4 NRSN2 PPP6R2 NSMCE2 GAK NASP PSIP1 PRKAA1 CLPB NADSYN1 MRC2 RELL2 FBXO7 IZUMO4 PIGT PI4KB ODF2 AARSD1 GALNS NECAB3 ARHGEF28 UNC13B HSCB PIGF ZNF605 EED CXXC1 ACOT8 AUP1 TPRKB ANKZF1 PCSK4 DUSP10 DMKN DERPC SZRD1 RPAP3 KIF1A ST6GALNAC4 RGS12 WRNIP1 AGAP3 AHI1 C1orf141 MPI SLMAP DBF4B WAPL SH3BP5 TRA2B PABIR3 FMR1 TSPAN6 DLG4 CCM2 ERMARD SYCE1L ITIH4 FLYWCH2 RPN2 LYRM1 DEAF1 SIGLEC7 SDCCAG8 TMEM8B MARCHF2 ELMO3 MSRB3 CTNNA2 METTL26 PCOLCE2 VKORC1 RPS6KB2 DPH5 MATCAP1 TM7SF2 CEP104 CEP131 CRPPA CEP41 CALML4 MACROD2 OSBP2 PMF1 ANXA7 APLP2 MOSPD1 ADGRB2 PLA2G6 SLC35B2 NDUFB6 RACK1 CSGALNACT2 PPM1A SMARCB1 KIF22 CNOT7 SLC25A17 KLK11 UCHL3 NPAS2 GIPC1 PTBP1 EZH2 LTBP3 AP4B1 SEPTIN4 SLC66A2 HLA-DMA CPAMD8 AK2 FBXW2 ADISSP GUF1 SHBG PRIMPOL APOL3 GEMIN2 MAP4K4 CHRAC1 SGSM3 SPECC1 SEMA3B RNF130 CCDC9 CLIP4 TBC1D31 FRMD4A ANTXRL SS18 UBXN8 TSSC4 ASPH SCAI HINFP WDSUB1 MTG1 NDUFV1 KIFC3 PPA2 SPATA7 VWCE BRD8 AOPEP CLPP HHATL PEMT SAP30BP EIF4E WBP2 MADD PNISR CLASRP EGFL7 PHYHD1 TXN2 CCDC180 KIF17 HECTD3 HADH EMC8 ATP6AP2 PARP6 CHTOP PPP1R7 PKIG CPNE7 MSTO1 MED16 PSME3 TUSC3 CCDC181 C20orf96 ZNF415 CHCHD7 ITSN2 TES MRPL52 SPATA6L EVI5L PUS1 ACP1 ADD1 ST3GAL3 FAM153A ACTR1B PGAP2 NTMT1 CLTB HSD3B7 CDH23 SIRT5 CHKB UBE2J2 NOSIP NHP2 SMC5 SENP2 YBEY R3HDM1 BCAS3 ANKHD1-EIF4EBP3 TMEM63B MRPS28 GSTK1 G6PC3 KIAA1217 STAU2 DBI S100A2 ARAP1 ITGA6 RCC1 ATXN2 ERF RFT1 WASHC3 PEX7 COQ4 PSTK PARP8 SUPT20H EIF2S2 FBXO15 TADA3 ABI2 BOD1 ARHGEF1 MARK2 MRPL55 AXIN1 CITED1 RARS2 SRRM1 EIF4E2 DIABLO CD79B EXOSC3 PHLDB3 PICK1 TMUB2 LRRCC1 ODF2L COQ8B GPS1 ESS2 ADA NDUFV3 HAUS1 MYO18A DPF1 ARHGAP9 ZNF510 SYNRG ZNF76 CC2D1B PFDN1 EIF4H SMUG1 RPL17 RITA1 DTYMK BABAM1 STAT6 TRIM33 DNAJC19 PDLIM7 PSMF1 NAALADL1 BBS1 FBRS SPIRE2 MRPL21 ATG4D TBC1D10B VEZT TOMM34 COPZ2 AZI2 CFDP1 PLBD2 CDC42 SPAG9 SEC11C VARS2 LHPP GABARAP MTX2 ABCA6 CDAN1 ALDOA MYL5 EIF5A2 MAN2B1 SKAP1 BIRC5 MT1A METRNL SNCAIP BFAR WDR90 BCAT2 ARFGEF2 SLX9 SECISBP2 ZNF692 IP6K1 NFATC3 PAPOLA TRIM16 GOSR2 MT1E AGPAT2 EIF1AY ZNG1F TRPM4 POLL CFAP410 MEN1 ANKRD16 COX5A TMC6 TRAPPC6A CPXM2 NRP1 AK9 DNPEP UBE2A INPP5K SIX5 IDH3G DCAF4 QTMAN LRRC74B SFXN4 BRD7 PFKP RIBC1 IMMT NPHP1 TBC1D25 ARHGAP39 RANBP3 DHX30 TFB2M NDUFA5 CEP164 C6orf163 MAPKAPK5 DCAF15 TUT4 CSAD NUDT5 BAIAP2L2 TNNT3 DCST2 PLSCR3 VILL ASIC3 RNF19B IFT122 DYRK4 JSRP1 CATSPER2 SH3YL1 SPATA20 DPAGT1 PCSK7 NGLY1 FASTKD1 APOBEC3C GLT8D1 TTC27 PKP4 MSL1 METAP1 PCID2 NUP93 TPM2 PHF10 COA8 EML3 UBE2D3 SEC16B ARHGAP4 CADM1 FIP1L1 TRPC4AP ENAH CHDH HAGHL YWHAZ MBD4 EAPP PPP1R21 CDA MEMO1 UFC1 DNAI7 SOS1 SCYL3 APBB2 NUMA1 DENND1A LIAS SEPTIN10 BIN1 DHPS TERF1 ADIRF APP ANKRD42 TMEM126A RHOT2 ENO3 HPD KMT5C ITGAE GLRX3 CDK10 INSIG1 LIG1 CEP57 TBC1D10A ULK2 CAMTA2 BCL7C CRIP2 UQCRB NAP1L4 ESPN DNAH1 FBLN2 ACBD4 MMP28 SH3GLB1 ATP1B3 FAAH QPCTL MANBAL SLC36A1 BTBD10 SLC25A29 BEND7 AGBL3 EFNA3 FH ESYT2 TTC39A DPY19L2 PRRC2B FOXP1 ATP11C SULT1A1 UNKL FOXRED1 LRCH4 PAM DHRS12 ZCWPW2 MRPL11 ZCCHC17 ATXN7 ARMC8 DIPK1C HACD1 L3MBTL4 OPLAH TMEM141 DECR1 HMOX2 OPTN SMG5 CENPU PSMD6 PSMA3 HOPX RANGAP1 PLK3 DUS4L-BCAP29 NEK11 PIR LRRFIP2 PPP2R3C TMEM53 PRH1 KCTD20 PLEKHG5 IDH3B TKFC ZNF207 TXNDC11 ATG10 TMEM126B ZNF516 TMEM161B DDR1 RBIS SNTB2 OXNAD1 TM6SF1 PHOSPHO2 DNAI4 LUC7L RGS14 YTHDF1 BRD9 GGA1 GARIN1A CACFD1 SDSL ZDHHC2 HABP4 ATP6V1H YIF1B ATP5MK BCAN BEX4 STMN1 DOLPP1 CAMKMT TIMCC ZBTB7C BAX ADAM15 RAB11FIP3 MCCC1 PUS3 MAGI1 PHKG2 TSNAXIP1 MAP7D3 TPM1 NFIX ELOB POC1A SFT2D2 HDAC6 HAUS4 VMP1 METTL23 ZNF138 PDCD10 CYP20A1 ATAD1 GOLGA4 FOXK2 SIPA1L1 SLC15A4 SEC11A SH3BP2 PLCB2 AMDHD2 DNMT1 CAPRIN2 SLC66A1 MS4A4A COMMD6 BUD23 ATG5 ABHD17A LMNTD2 GIT1 WASF1 FAM193B UBXN11 TESK1 GTF3A RFFL DMTN BBIP1 MCM3 WDPCP ZNF789 TESC PPHLN1 COMMD9 RNASEH2B CHEK2 TNK2 C4orf33 PHKA2 ST7 RNF8 VAV2 P2RX6 CAT AGFG1 HSD17B3 LRCH3 CEP63 NR1H3 PLEK2 ACOT13 CERS4 ETF1 NEK1 ALDH3A2 USP54 LY96 SDHA OGFOD2 SEC14L1 DNALI1 ZNF140 FBXO39 GTF2F2 TIMMDC1 PPP1R18 MPDZ EHMT2 CLTCL1 COX6B1 HNRNPA2B1 FMNL1 THBS3 ARPP19 GART TBC1D7 NOL8 SARS1 ZNF277 CLEC18B MAGOHB SETD9 TOP6BL NSG1 SAXO6 SYNJ2BP UBE2Z RALGAPA1 TACC2 LAMB1 DNASE1 ANXA11 PTGES3L FAM3A C19orf18 ABCA7 TELO2 CNOT8 HNRNPAB RAF1 SREBF1 ABHD14A MEGF6 MDM4 CD40 DST MVK ATP6V0A2 CEP350 CDO1 NDRG4 TPD52L2 ICA1 CXorf65 SNF8 MCAM SLC2A8 PDPK1 ARMC2 STX16 GLMN WIPI1 METTL8 CDK5RAP1 AP2B1 PUSL1 FNDC4 MARCHF11 SPACA6 SCLT1 RNF14 ATP5F1B SRPK2 ANKRD11 FRA10AC1 SUN1 DMPK CD47 FBXO44 PARP2 RNF216 ENKD1 MMAB PXMP4 FCHSD1 MZT2A HES4 NDC80 POGZ SLC35F6 CREBBP PARD3 DDX19B TRMT11 CPTP INPP1 TVP23A ZMYM4 IKBKB ELOC COX20 FXR1 AACS PPP1R12A ACAD10 TMC7 ABCD4 CTSH OFD1 ENTR1 FKBP1B GGPS1 RNH1 MAG FLOT1 COPS7B ZNF280D NMRK1 TK2 HMGN3 SCLY SCARB1 FLOT2 MUTYH MEIS3 SLC50A1 TXNL4A XPO6 CEACAM19 HIBCH SULF2 MACROD1 ZBTB44 PPP1R35 PACRGL CEP78 HNRNPLL CEBPZOS MTCH2 VLDLR PRMT7 PHF20 SMIM14 CYP19A1 MTSS1 SMG7 NSUN4 CKB TARS2 NDEL1 PREB DDHD1 CSNK1D ZDHHC7 NAPRT SUMO1 CD46 STX5 SF3A3 SCUBE2 GUSB ATP9B CDCA7L FASTK RANGRF HERC4 UBN1 DDX52 DENND3 TRA2A FNTA RTEL1 GPR108 PPFIBP2 DRC4 MPZL1 YBX1 SSBP4 DYNC1I2 FANK1 PLEKHJ1 TP53I3 BMPR2 NARF PTPMT1 TBC1D15 PRKAR1B MEST RPS3A TNIP2 TMEM217 FAM227B ENOX1 LETMD1 HES6 STARD10 BTD HNRNPH3 INCENP CENPT SH3GLB2 GSTM3 DNLZ HGH1 REG3G DDX27 PPP2R5C SAXO4 ROBO3 TOMM20L TCF3 MLLT3 PLEKHG2 SNRPD2 BNIP2 ARHGEF25 SRCAP TOM1L1 PRRC2A PSPC1 MYH7B POLG2 RERGL FHL5 YIF1A DNAJC10 MAX FAM47E GORASP1 GTF2H1 FUOM RHNO1 PARL DDX5 COMMD4 SEC31B IL15 UBE2K GPAT4 TMEM50A PHYKPL IDI1 GUK1 ACTN1 FLAD1 SETD6 CRLS1 FUZ NKIRAS2 PEX2 C20orf204 SUPT3H AFMID PLA2G5 LARP4 TPTE FUBP3 PLGRKT ADIPOR1 DGKZ S100A13 AP2S1 ZNF232 UBXN6 PTK7 TPP2 PRMT2 MTMR3 LGALS8 MMS19 MLLT1 ELP5 TJAP1 EML2 PAOX BKGD PDCD2 SLBP WSB1 ZMYM5 IP6K2 RIOK3 ZNF667 ZDHHC19 ZSCAN21 CAMKK2 ITGB1BP1 SLC47A1 PLCD4 BTF3L4 CDHR2 ARVCF C16orf86 EPB41L2 MAP2K2 ANAPC10 NINL DPF3 MBD1 RBM4 CEP192 FAU NDUFA8 UBE2D2 LMBR1L UBE2V1 ACOT9 MRPS17 CREM ZC2HC1C IL17RC CLHC1 MINDY3 ATG7 CFAP69 RILP RPS6KB1 ASCC1 NUP153 DEPDC5 SNU13 CARHSP1 SKA2 CDC25B EEF1D PEX6 KHDRBS3 SLC24A1 TTC7A CAMLG SAMD4B RNF217 CUL7 APTX MTHFD2L AFTPH EGFLAM HDAC11 AZIN2 SMIM7 RBM26 GFRA3 APRT DEDD EMC10 POLR1H DMRT1 KLHDC10 BOLA3 TMEM62 PCBP2 TP53INP2 CHD1 ARRB1 HDIP1 EXOC3L1 MFF PHF5A TM9SF2 COX4I2 ATP5ME SHARPIN MRPL43 PPIA ZNF621 CLXN REPS1 ZBTB25 NDUFC1 USP48 HK1 NPHP4 METTL13 CAPN3 LAMTOR2 CLEC2D DNAAF2 TUBG1 MARK4 CNN1 GSDMB SLC35F5 YLPM1 CHID1 IFI44 PABPC4 TNPO1 SFI1 MINDY4 WDFY2 SLC66A3 DENND6B RNF215 TMEM14B THUMPD3 ZBTB17 GGCT DCUN1D4 RBM15 PSMD13 NT5C2 MCRIP1 TARS3 PTGR2 IDNK RIC3 PICALM SNX14 CSTPP1 TMEM91 CHD2 DEGS1 FAHD2B MED31 EIF3J ZNF410 CAPN10 TAF15 PRPF40A SLC38A6 AKAP1 DCUN1D5 SEPHS1 WT1 ATPAF1 PPIE HNRNPM SENP5 RIN3 SMN2 SLC44A3 NAGK RUFY3 MKRN2 ACOT2 DCBLD1 KDM4C POT1 H2AZ2 SIL1 GPT AMZ2 GABPB2 NUCB2 ZNF512 PIGP ATP5MF TMEM167B ALG5 SSBP3 FAM221A ALDH1L1 TMA16 MROH8 ENTPD6 TBL2 OBSL1 SLC25A15 AGER RAB11FIP4 DNM2 PAK1 BRF1 NT5C CARD8 NIPA2 UMAD1 CHKA TMEM134 MKS1 MICAL2 COPS4 TTLL3 LSM14B RPS24 LDLRAD4 NME1-NME2 LYPLA1 MFSD2A HADHB SEC13 RABL3 WARS1 ARHGEF7 SMARCC2 SEMA6C NUP54 C1orf162 ABCA5 PEX5 ITGA2B APBB3 GRIN2C RBM39 RFC2 CCNB1IP1 PXN MAP2K5 RAB3IP GRK4 LRRC23 HNRNPDL CTTN POMT2 RWDD3 MPPE1 HNRNPA3 NEK3 ANKRD65 CFAP70 EEFSEC SRP9 MSANTD1 DEF8 PKM NCOA5 UBA2 ANKS3 ATP6V0D1 SLC15A3 LSM14A GRTP1 MDH1B MRPS18B RPAIN WDR37 CRIP3 ABCB6 RAPGEF3 OCRL MGLL TATDN1 PTPN2 KAT5 RPLP1 ATP5MC2 LRIF1 MORN1 CADPS2 PPP1R16A MYOM2 CLN5 CTSL GNB1 MTERF1 MAN2A2 CLTA SNAPC5 ZNF32 FMO1 TIA1 IMMP1L CCDC25 RAD51D CRELD1 FASTKD4 STRBP PLD3 SAE1 GATAD2A SLC37A4 ZBTB49 MECR SCAMP2 SMARCA4 MYBPC3 ERBIN EPSTI1 MAPKAP1 TBCD UFD1 CDS2 MOK ENOSF1 MIF4GD PPDPF AOAH HSPBAP1 DGLUCY TPMT NSMF SNRPN BAZ1A PRCC SOBP ACOX2 GPSM3 TLE4 NSA2 ZNF227 MTO1 IGFN1 ALG9 HDDC2 GSTO2 EMG1 BRPF1 DAAM1 USP39 PWWP3A TSR1 ECHDC2 ERP29 HLA-DMB EIF4G2 ADRM1 STYXL1 THTPA TRMT1 EWSR1 PJVK CTDSPL PLOD3 MAP4 PSMA6 LCN10 ARRB2 RMND1 CENATAC
